Paper: PMC3285805
Source: Rummagene, which extracts columns of genes from supplementary tables. Genes are given as human symbols even where the study used another organism, and not in the table's order.

Column: fphys-03-00026.nxml--Gene
Caption: h after an acute dietary fat challenge compared to baseline in DIO mice (Table **4**)  Relative mRNA levels for genes involved in regulation of intestinal TG metabolismMTTPApoA4CD36LFABPIFABPDGAT1DGAT2MGAT2TIP47ADRPHSLATGLCGI-58ACOXPPARα
Genes (10): DGAT1, PLIN2, DGAT2, PNPLA2, MTTP, CD36, PLIN3, LIPE, ACOX1, MGAT2
